Paper: PMC13741730
Source: Rummagene, which extracts columns of genes from supplementary tables. Genes are given as human symbols even where the study used another organism, and not in the table's order.

Column: v1.xml-Table_4-TCGA-COAD
Genes (9): ADA, BGLAP, CD36, CYP11A1, FABP4, LRAT, MLXIPL, SMPD1, TCN2

Column: v1.xml-Table_4-Unnamed_4
Genes (6): ACADM, ADRB3, CAD, FABP4, PTGIS, SLC22A5
